Source: Rummagene, which extracts columns of genes from supplementary tables. Genes are given as human symbols even where the study used another organism, and not in the table's order.

Genes (10): SYAP1, XPNPEP2, TCEAL1, CABLES2, RBBP7, PTCHD1, TRPC5, PRPS1, CCDC188, ARMCX3
Column: elife-70779-fig8-data2.xlsx-Raw_enrichment_results-Unnamed_3141
Caption: of the adjusted p-value of each term. See also Figure 8—source data 1 and **Figure 8—source data 2**  Enrichment results of the genes in the consensus module (colored ‘turquoise’)

Genes (9): RTN4R, ARMCX2, REPS2, GID8, ACOT9, HTR2C, RBBP7, TSC22D3, UTP14A
Column: elife-70779-fig8-data2.xlsx-Raw_enrichment_results-Unnamed_3142
Caption: of the adjusted p-value of each term. See also Figure 8—source data 1 and **Figure 8—source data 2**  Enrichment results of the genes in the consensus module (colored ‘turquoise’)

Genes (10): SLC25A14, EIF2S3, REPS2, BEX5, ACSL4, CHRNA4, ZNF74, KLHL13, RAB9B, NHS
Column: elife-70779-fig8-data2.xlsx-Raw_enrichment_results-Unnamed_3143
Caption: of the adjusted p-value of each term. See also Figure 8—source data 1 and **Figure 8—source data 2**  Enrichment results of the genes in the consensus module (colored ‘turquoise’)

Genes (10): PDK3, KCNQ2, ZCCHC18, SCARF2, TMSB15A, WDR44, RAI2, NHS, PAK3, ARHGAP36
Column: elife-70779-fig8-data2.xlsx-Raw_enrichment_results-Unnamed_3144
Caption: of the adjusted p-value of each term. See also Figure 8—source data 1 and **Figure 8—source data 2**  Enrichment results of the genes in the consensus module (colored ‘turquoise’)

Genes (10): TAB3, ARMCX5, STK26, KLHL22, PWWP3B, RAI2, EEF1A2, ZCCHC12, TRPC5, SCML2
Column: elife-70779-fig8-data2.xlsx-Raw_enrichment_results-Unnamed_3145
Caption: of the adjusted p-value of each term. See also Figure 8—source data 1 and **Figure 8—source data 2**  Enrichment results of the genes in the consensus module (colored ‘turquoise’)

Genes (10): CDKL5, HS6ST2, HTR2C, PGRMC1, PI4KA, STMN3, RADX, SCML2, LANCL3, GPRASP1
Column: elife-70779-fig8-data2.xlsx-Raw_enrichment_results-Unnamed_3146
Caption: of the adjusted p-value of each term. See also Figure 8—source data 1 and **Figure 8—source data 2**  Enrichment results of the genes in the consensus module (colored ‘turquoise’)

Genes (10): CDKL5, XK, GPRASP2, IL13RA2, DNAJC5, GPC3, STEEP1, PPEF1, RNF128, SERPIND1
Column: elife-70779-fig8-data2.xlsx-Raw_enrichment_results-Unnamed_3147
Caption: of the adjusted p-value of each term. See also Figure 8—source data 1 and **Figure 8—source data 2**  Enrichment results of the genes in the consensus module (colored ‘turquoise’)

Genes (10): TBC1D8B, GPRASP3, PPEF1, DYNLT3, ZNF512B, PDHA1, NKRF, KLHL13, HPRT1, SNAP29
Column: elife-70779-fig8-data2.xlsx-Raw_enrichment_results-Unnamed_3148
Caption: of the adjusted p-value of each term. See also Figure 8—source data 1 and **Figure 8—source data 2**  Enrichment results of the genes in the consensus module (colored ‘turquoise’)

Genes (10): PDHA1, PABIR2, SEPTIN6, SAMD10, TSPAN7, BEX1, P2RX6, TSC22D3, SH3KBP1, WDR44
Column: elife-70779-fig8-data2.xlsx-Raw_enrichment_results-Unnamed_3149
Caption: of the adjusted p-value of each term. See also Figure 8—source data 1 and **Figure 8—source data 2**  Enrichment results of the genes in the consensus module (colored ‘turquoise’)

Genes (10): RTL8B, UPF3B, TCEA2, ZCCHC12, ATP6AP2, ACSL4, SH3KBP1, TCEAL1, MAP7D2, SLC7A4
Column: elife-70779-fig8-data2.xlsx-Raw_enrichment_results-Unnamed_3150
Caption: of the adjusted p-value of each term. See also Figure 8—source data 1 and **Figure 8—source data 2**  Enrichment results of the genes in the consensus module (colored ‘turquoise’)

Genes (9): MAP7D2, PGRMC1, RNF113A, CASK, OPRL1, TMEM191C, PAK3, EIF1AX, RTL8C
Column: elife-70779-fig8-data2.xlsx-Raw_enrichment_results-Unnamed_3151
Caption: of the adjusted p-value of each term. See also Figure 8—source data 1 and **Figure 8—source data 2**  Enrichment results of the genes in the consensus module (colored ‘turquoise’)

Genes (10): UBE2L3, SMIM10L2B, LOC102724200, RHOXF1, HTR2C, RAB9B, RPS6KA3, KRABD4, STEEP1, EIF1AX
Column: elife-70779-fig8-data2.xlsx-Raw_enrichment_results-Unnamed_3152
Caption: of the adjusted p-value of each term. See also Figure 8—source data 1 and **Figure 8—source data 2**  Enrichment results of the genes in the consensus module (colored ‘turquoise’)

Genes (9): TMEM255A, LOC102724594, ZCCHC18, CNKSR2, IL13RA2, SLC9A7, YPEL1, NKRF, SMIM10L2A
Column: elife-70779-fig8-data2.xlsx-Raw_enrichment_results-Unnamed_3153
Caption: of the adjusted p-value of each term. See also Figure 8—source data 1 and **Figure 8—source data 2**  Enrichment results of the genes in the consensus module (colored ‘turquoise’)

Genes (9): KLHL13, KLHL34, MAPK1, SLC9A6, SEPTIN6, PWWP3B, RBM11, CDK16, C1GALT1C1
Column: elife-70779-fig8-data2.xlsx-Raw_enrichment_results-Unnamed_3154
Caption: of the adjusted p-value of each term. See also Figure 8—source data 1 and **Figure 8—source data 2**  Enrichment results of the genes in the consensus module (colored ‘turquoise’)

Genes (10): RADX, FGF13, MBTPS2, USP11, PPM1F, WDR44, UPF3B, SMPX, GRIA3, NRIP1
Column: elife-70779-fig8-data2.xlsx-Raw_enrichment_results-Unnamed_3155
Caption: of the adjusted p-value of each term. See also Figure 8—source data 1 and **Figure 8—source data 2**  Enrichment results of the genes in the consensus module (colored ‘turquoise’)

Genes (10): RNF113A, ZCCHC12, ZNF41, RNF128, USP25, MCF2, XIAP, PTCHD1, ZNF280B, MBTPS2
Column: elife-70779-fig8-data2.xlsx-Raw_enrichment_results-Unnamed_3156
Caption: of the adjusted p-value of each term. See also Figure 8—source data 1 and **Figure 8—source data 2**  Enrichment results of the genes in the consensus module (colored ‘turquoise’)

Genes (10): LDOC1, RSPH14, ACOT9, RHOXF1, SYN1, PTCHD1, DCAF12L2, CHODL, PGRMC1, TBC1D8B
Column: elife-70779-fig8-data2.xlsx-Raw_enrichment_results-Unnamed_3157
Caption: of the adjusted p-value of each term. See also Figure 8—source data 1 and **Figure 8—source data 2**  Enrichment results of the genes in the consensus module (colored ‘turquoise’)

Genes (10): GNAZ, ACOT9, EIF2S3, NCAM2, MAGEC3, STEEP1, FRMPD3, TMEM255A, SMARCA1, ELK1
Column: elife-70779-fig8-data2.xlsx-Raw_enrichment_results-Unnamed_3158
Caption: of the adjusted p-value of each term. See also Figure 8—source data 1 and **Figure 8—source data 2**  Enrichment results of the genes in the consensus module (colored ‘turquoise’)

Genes (10): SLITRK4, APP, OCRL, EIF2S3, BCR, C1GALT1C1, ZNF630, PDK3, PRPS1, NKRF
Column: elife-70779-fig8-data2.xlsx-Raw_enrichment_results-Unnamed_3159
Caption: of the adjusted p-value of each term. See also Figure 8—source data 1 and **Figure 8—source data 2**  Enrichment results of the genes in the consensus module (colored ‘turquoise’)

Genes (10): TSC22D3, UTP14A, DRICH1, TAB3, ADAMTS5, AFF2, GRIA3, PDK3, FTSJ1, SEPTIN6
Column: elife-70779-fig8-data2.xlsx-Raw_enrichment_results-Unnamed_3160
Caption: of the adjusted p-value of each term. See also Figure 8—source data 1 and **Figure 8—source data 2**  Enrichment results of the genes in the consensus module (colored ‘turquoise’)

Genes (10): LANCL3, ACSL4, UPF3B, VPREB3, XK, SLC25A14, IDS, XIAP, PORCN, HEMK2
Column: elife-70779-fig8-data2.xlsx-Raw_enrichment_results-Unnamed_3161
Caption: of the adjusted p-value of each term. See also Figure 8—source data 1 and **Figure 8—source data 2**  Enrichment results of the genes in the consensus module (colored ‘turquoise’)

Genes (10): EBP, DCAF12L2, RNF113A, ARHGAP36, SLC2A11, TMEM185A, XK, DYNLT3, RTL9, RWDD2B
Column: elife-70779-fig8-data2.xlsx-Raw_enrichment_results-Unnamed_3162
Caption: of the adjusted p-value of each term. See also Figure 8—source data 1 and **Figure 8—source data 2**  Enrichment results of the genes in the consensus module (colored ‘turquoise’)

Genes (10): HSFX1, SMARCA1, DYNLT3, TSPAN7, RHOXF1, STK26, CCT8, CABIN1, TBC1D25, PAK3
Column: elife-70779-fig8-data2.xlsx-Raw_enrichment_results-Unnamed_3163
Caption: of the adjusted p-value of each term. See also Figure 8—source data 1 and **Figure 8—source data 2**  Enrichment results of the genes in the consensus module (colored ‘turquoise’)

Genes (9): ATP6AP2, HS6ST2, ADORA2A, DCX, OCRL, WDR13, MAMLD1, GRIK1, TMEM255A
Column: elife-70779-fig8-data2.xlsx-Raw_enrichment_results-Unnamed_3164
Caption: of the adjusted p-value of each term. See also Figure 8—source data 1 and **Figure 8—source data 2**  Enrichment results of the genes in the consensus module (colored ‘turquoise’)

Genes (9): TIAM1, PCSK1N, XPNPEP2, C1GALT1C1, CD99L2, UPB1, GPC3, CASK, TRPC5
Column: elife-70779-fig8-data2.xlsx-Raw_enrichment_results-Unnamed_3165
Caption: of the adjusted p-value of each term. See also Figure 8—source data 1 and **Figure 8—source data 2**  Enrichment results of the genes in the consensus module (colored ‘turquoise’)

Genes (9): SGSM1, GRIA3, HTR2C, GABRQ, HUNK, UTP14A, SLC35A2, KRABD4, HPRT1
Column: elife-70779-fig8-data2.xlsx-Raw_enrichment_results-Unnamed_3166
Caption: of the adjusted p-value of each term. See also Figure 8—source data 1 and **Figure 8—source data 2**  Enrichment results of the genes in the consensus module (colored ‘turquoise’)

Genes (9): XIAP, IL13RA2, NSDHL, SLC9A7, SLC25A14, MIS18A, GRK3, PABIR2, PIM2
Column: elife-70779-fig8-data2.xlsx-Raw_enrichment_results-Unnamed_3167
Caption: of the adjusted p-value of each term. See also Figure 8—source data 1 and **Figure 8—source data 2**  Enrichment results of the genes in the consensus module (colored ‘turquoise’)

Genes (9): MOSPD1, KLHL13, CDK16, OTUD5, SEZ6L, ARHGAP36, PNMA3, DCAF12L2, URB1
Column: elife-70779-fig8-data2.xlsx-Raw_enrichment_results-Unnamed_3168
Caption: of the adjusted p-value of each term. See also Figure 8—source data 1 and **Figure 8—source data 2**  Enrichment results of the genes in the consensus module (colored ‘turquoise’)

Genes (9): ASPHD2, TCP10L, STK26, SMARCA1, USP11, KCND1, WDR44, PNMA6A, RTL8B
Column: elife-70779-fig8-data2.xlsx-Raw_enrichment_results-Unnamed_3169
Caption: of the adjusted p-value of each term. See also Figure 8—source data 1 and **Figure 8—source data 2**  Enrichment results of the genes in the consensus module (colored ‘turquoise’)

Genes (9): RTL8C, ZCCHC12, HS6ST2, GRIPAP1, OCRL, HPS4, PNMA6F, ZNF41, SYNJ1
Column: elife-70779-fig8-data2.xlsx-Raw_enrichment_results-Unnamed_3170
Caption: of the adjusted p-value of each term. See also Figure 8—source data 1 and **Figure 8—source data 2**  Enrichment results of the genes in the consensus module (colored ‘turquoise’)

Genes (9): SMIM10L2B, XPNPEP2, TFE3, GPC3, MN1, PGRMC1, SYN1, ZFP92, IFNAR1
Column: elife-70779-fig8-data2.xlsx-Raw_enrichment_results-Unnamed_3171
Caption: of the adjusted p-value of each term. See also Figure 8—source data 1 and **Figure 8—source data 2**  Enrichment results of the genes in the consensus module (colored ‘turquoise’)

Genes (9): STEEP1, CCDC120, DNAJC28, UTP14A, HPRT1, SMIM10L2A, PITPNB, ELK1, ATP2B3
Column: elife-70779-fig8-data2.xlsx-Raw_enrichment_results-Unnamed_3172
Caption: of the adjusted p-value of each term. See also Figure 8—source data 1 and **Figure 8—source data 2**  Enrichment results of the genes in the consensus module (colored ‘turquoise’)

Genes (10): PABIR2, FTSJ1, NKRF, GART, SLC9A6, SLC25A14, ZNF630, PNCK, XBP1, WDR45
Column: elife-70779-fig8-data2.xlsx-Raw_enrichment_results-Unnamed_3173
Caption: of the adjusted p-value of each term. See also Figure 8—source data 1 and **Figure 8—source data 2**  Enrichment results of the genes in the consensus module (colored ‘turquoise’)

Genes (10): FTSJ1, KREMEN1, PDZD4, SEPTIN6, MAGIX, RTL8B, SLC5A3, PORCN, FGF13, ARHGAP36
Column: elife-70779-fig8-data2.xlsx-Raw_enrichment_results-Unnamed_3174
Caption: of the adjusted p-value of each term. See also Figure 8—source data 1 and **Figure 8—source data 2**  Enrichment results of the genes in the consensus module (colored ‘turquoise’)

Genes (10): STK26, KCNE2, L1CAM, SYP, MCF2, EBP, PORCN, UPF3B, RASL10A, RTL8C
Column: elife-70779-fig8-data2.xlsx-Raw_enrichment_results-Unnamed_3175
Caption: of the adjusted p-value of each term. See also Figure 8—source data 1 and **Figure 8—source data 2**  Enrichment results of the genes in the consensus module (colored ‘turquoise’)

Genes (10): AP1B1, LDOC1, DNASE1L1, DOP1B, SMIM10L2B, TBC1D25, PPP1R3F, HS6ST2, RNF113A, EBP
Column: elife-70779-fig8-data2.xlsx-Raw_enrichment_results-Unnamed_3176
Caption: of the adjusted p-value of each term. See also Figure 8—source data 1 and **Figure 8—source data 2**  Enrichment results of the genes in the consensus module (colored ‘turquoise’)

Genes (10): NEFH, MAGEC3, USP27X, SMIM10L2A, WDR13, CHAF1B, RHOXF1, ATP6AP1, TBC1D25, GPC3
Column: elife-70779-fig8-data2.xlsx-Raw_enrichment_results-Unnamed_3177
Caption: of the adjusted p-value of each term. See also Figure 8—source data 1 and **Figure 8—source data 2**  Enrichment results of the genes in the consensus module (colored ‘turquoise’)

Genes (10): THOC5, WDR13, SLITRK4, TMEM255A, PCSK1N, GDI1, SLC9A6, CLCN5, HPRT1, SIM2
Column: elife-70779-fig8-data2.xlsx-Raw_enrichment_results-Unnamed_3178
Caption: of the adjusted p-value of each term. See also Figure 8—source data 1 and **Figure 8—source data 2**  Enrichment results of the genes in the consensus module (colored ‘turquoise’)

Genes (10): NUDT10, UBL4A, NIPSNAP1, C1GALT1C1, SLC35A2, PCSK1N, FGF13, PABIR2, AFF2, HLCS
Column: elife-70779-fig8-data2.xlsx-Raw_enrichment_results-Unnamed_3179
Caption: of the adjusted p-value of each term. See also Figure 8—source data 1 and **Figure 8—source data 2**  Enrichment results of the genes in the consensus module (colored ‘turquoise’)

Genes (10): PIM2, SLC35A2, GRIA3, LDOC1, TTC3, IDS, G6PD, NF2, RTL8B, NUDT11
Column: elife-70779-fig8-data2.xlsx-Raw_enrichment_results-Unnamed_3180
Caption: of the adjusted p-value of each term. See also Figure 8—source data 1 and **Figure 8—source data 2**  Enrichment results of the genes in the consensus module (colored ‘turquoise’)

Genes (10): DYRK1A, XIAP, TMEM185A, PIM2, IKBKG, CABP7, SLITRK4, GSPT2, RTL8C, OTUD5
Column: elife-70779-fig8-data2.xlsx-Raw_enrichment_results-Unnamed_3181
Caption: of the adjusted p-value of each term. See also Figure 8—source data 1 and **Figure 8—source data 2**  Enrichment results of the genes in the consensus module (colored ‘turquoise’)

Genes (10): KCNJ6, DKC1, OTUD5, DCAF12L2, MAGED1, HSFX1, KCND1, CCDC157, AFF2, SMIM10L2B
Column: elife-70779-fig8-data2.xlsx-Raw_enrichment_results-Unnamed_3182
Caption: of the adjusted p-value of each term. See also Figure 8—source data 1 and **Figure 8—source data 2**  Enrichment results of the genes in the consensus module (colored ‘turquoise’)

Genes (10): KCND1, B3GALT5, MPP1, IDS, MAGED4B, GRIPAP1, SMARCA1, CD99L2, RNF215, SMIM10L2A
Column: elife-70779-fig8-data2.xlsx-Raw_enrichment_results-Unnamed_3183
Caption: of the adjusted p-value of each term. See also Figure 8—source data 1 and **Figure 8—source data 2**  Enrichment results of the genes in the consensus module (colored ‘turquoise’)

Genes (10): SEC14L4, FAM156A, TMEM185A, BRCC3, IGSF5, TFE3, PRRG3, SLC9A6, GRIPAP1, OCRL
Column: elife-70779-fig8-data2.xlsx-Raw_enrichment_results-Unnamed_3184
Caption: of the adjusted p-value of each term. See also Figure 8—source data 1 and **Figure 8—source data 2**  Enrichment results of the genes in the consensus module (colored ‘turquoise’)

Genes (10): TFE3, CCDC120, GPR173, SEC14L6, PCP4, FGF13, HSFX1, XPNPEP2, RAB39B, GABRQ
Column: elife-70779-fig8-data2.xlsx-Raw_enrichment_results-Unnamed_3185
Caption: of the adjusted p-value of each term. See also Figure 8—source data 1 and **Figure 8—source data 2**  Enrichment results of the genes in the consensus module (colored ‘turquoise’)

Genes (10): UTP14A, ZFY, TSPYL2, NSDHL, WDR45, LDOC1, SLC35E4, PRDM15, CCDC120, CD99L2
Column: elife-70779-fig8-data2.xlsx-Raw_enrichment_results-Unnamed_3186
Caption: of the adjusted p-value of each term. See also Figure 8—source data 1 and **Figure 8—source data 2**  Enrichment results of the genes in the consensus module (colored ‘turquoise’)

Genes (9): MAGIX, SLC25A14, OSBP2, GABRQ, WDR45, TFF3, IQSEC2, MAGEC3, PNMA3
Column: elife-70779-fig8-data2.xlsx-Raw_enrichment_results-Unnamed_3187
Caption: of the adjusted p-value of each term. See also Figure 8—source data 1 and **Figure 8—source data 2**  Enrichment results of the genes in the consensus module (colored ‘turquoise’)

Genes (10): NSDHL, SLITRK4, MAGIX, ARHGAP36, SYP, PNMA6A, SLC37A1, INPP5J, WNK3, DDX3Y
Column: elife-70779-fig8-data2.xlsx-Raw_enrichment_results-Unnamed_3188
Caption: of the adjusted p-value of each term. See also Figure 8—source data 1 and **Figure 8—source data 2**  Enrichment results of the genes in the consensus module (colored ‘turquoise’)

Genes (10): WDR4, PNMA6F, SYP, AFF2, CACNA1F, PNMA3, UTY, FGD1, STK26, DRG1
Column: elife-70779-fig8-data2.xlsx-Raw_enrichment_results-Unnamed_3189
Caption: of the adjusted p-value of each term. See also Figure 8—source data 1 and **Figure 8—source data 2**  Enrichment results of the genes in the consensus module (colored ‘turquoise’)

Genes (10): TMSB4Y, ATP2B3, PNMA6A, IDS, EIF4ENIF1, PPP1R3F, HS6ST2, MAGED2, CACNA1F, PKNOX1
Column: elife-70779-fig8-data2.xlsx-Raw_enrichment_results-Unnamed_3190
Caption: of the adjusted p-value of each term. See also Figure 8—source data 1 and **Figure 8—source data 2**  Enrichment results of the genes in the consensus module (colored ‘turquoise’)

Genes (10): USP27X, TMEM185A, PNMA6F, NLGN4Y, GPC3, PISD, PPP1R3F, U2AF1, TRO, PNCK
Column: elife-70779-fig8-data2.xlsx-Raw_enrichment_results-Unnamed_3191
Caption: of the adjusted p-value of each term. See also Figure 8—source data 1 and **Figure 8—source data 2**  Enrichment results of the genes in the consensus module (colored ‘turquoise’)

Genes (10): USP27X, HSFX1, RRP1B, CLCN5, MAGEH1, ZFP92, HPRT1, PRR14L, PDZD4, KDM5D
Column: elife-70779-fig8-data2.xlsx-Raw_enrichment_results-Unnamed_3192
Caption: of the adjusted p-value of each term. See also Figure 8—source data 1 and **Figure 8—source data 2**  Enrichment results of the genes in the consensus module (colored ‘turquoise’)

Genes (9): NUDT10, CLCN5, PDXK, PABIR2, CD99L2, USP51, L1CAM, ATP2B3, DEPDC5
Column: elife-70779-fig8-data2.xlsx-Raw_enrichment_results-Unnamed_3193
Caption: of the adjusted p-value of each term. See also Figure 8—source data 1 and **Figure 8—source data 2**  Enrichment results of the genes in the consensus module (colored ‘turquoise’)

Genes (9): NUDT10, YWHAH, GATD3, UBQLN2, MOSPD1, GABRQ, PNCK, DNASE1L1, NUDT11
Column: elife-70779-fig8-data2.xlsx-Raw_enrichment_results-Unnamed_3194
Caption: of the adjusted p-value of each term. See also Figure 8—source data 1 and **Figure 8—source data 2**  Enrichment results of the genes in the consensus module (colored ‘turquoise’)

Genes (9): RFPL2, RTL8B, AIRE, NUDT11, NSDHL, GSPT2, SPIN3, PDZD4, ATP6AP1
Column: elife-70779-fig8-data2.xlsx-Raw_enrichment_results-Unnamed_3195
Caption: of the adjusted p-value of each term. See also Figure 8—source data 1 and **Figure 8—source data 2**  Enrichment results of the genes in the consensus module (colored ‘turquoise’)

Genes (9): GDI1, L1CAM, SYN3, CFAP410, GSPT2, SPIN2B, PNMA3, MAGED1, RTL8C
Column: elife-70779-fig8-data2.xlsx-Raw_enrichment_results-Unnamed_3196
Caption: of the adjusted p-value of each term. See also Figure 8—source data 1 and **Figure 8—source data 2**  Enrichment results of the genes in the consensus module (colored ‘turquoise’)

Genes (8): FAAH2, MAGED4B, SMIM10L2B, TRPM2, DNASE1L1, LARGE1, PNMA6A, UBL4A
Column: elife-70779-fig8-data2.xlsx-Raw_enrichment_results-Unnamed_3197
Caption: of the adjusted p-value of each term. See also Figure 8—source data 1 and **Figure 8—source data 2**  Enrichment results of the genes in the consensus module (colored ‘turquoise’)

Genes (8): ZXDB, SUMO3, TOM1, PNMA6F, FAM156A, ATP6AP1, G6PD, SMIM10L2A
Column: elife-70779-fig8-data2.xlsx-Raw_enrichment_results-Unnamed_3198
Caption: of the adjusted p-value of each term. See also Figure 8—source data 1 and **Figure 8—source data 2**  Enrichment results of the genes in the consensus module (colored ‘turquoise’)

Genes (8): RASD2, GDI1, AMER1, SLC9A6, IKBKG, GPR173, ZFP92, SLX9
Column: elife-70779-fig8-data2.xlsx-Raw_enrichment_results-Unnamed_3199
Caption: of the adjusted p-value of each term. See also Figure 8—source data 1 and **Figure 8—source data 2**  Enrichment results of the genes in the consensus module (colored ‘turquoise’)

Genes (8): ATP2B3, RBFOX2, ADARB1, TSPYL2, DKC1, ASB12, UBL4A, FHL1
Column: elife-70779-fig8-data2.xlsx-Raw_enrichment_results-Unnamed_3200
Caption: of the adjusted p-value of each term. See also Figure 8—source data 1 and **Figure 8—source data 2**  Enrichment results of the genes in the consensus module (colored ‘turquoise’)

Genes (9): FOXRED2, G6PD, ZC4H2, MPP1, PCBP3, PNCK, FGF13, FGD1, IQSEC2
Column: elife-70779-fig8-data2.xlsx-Raw_enrichment_results-Unnamed_3201
Caption: of the adjusted p-value of each term. See also Figure 8—source data 1 and **Figure 8—source data 2**  Enrichment results of the genes in the consensus module (colored ‘turquoise’)

Genes (9): COL6A1, IKBKG, PDZD4, MAGED2, ZC3H12B, BRCC3, WNK3, LDOC1, CACNG2
Column: elife-70779-fig8-data2.xlsx-Raw_enrichment_results-Unnamed_3202
Caption: of the adjusted p-value of each term. See also Figure 8—source data 1 and **Figure 8—source data 2**  Enrichment results of the genes in the consensus module (colored ‘turquoise’)

Genes (9): RAB39B, L1CAM, FGD1, PVALB, FTCD, AR, DKC1, MAGEC3, TRO
Column: elife-70779-fig8-data2.xlsx-Raw_enrichment_results-Unnamed_3203
Caption: of the adjusted p-value of each term. See also Figure 8—source data 1 and **Figure 8—source data 2**  Enrichment results of the genes in the consensus module (colored ‘turquoise’)

Genes (9): MAGED2, TMLHE, MPP1, MAGEH1, SLITRK4, PJA1, SPATC1L, DNASE1L1, KCTD17
Column: elife-70779-fig8-data2.xlsx-Raw_enrichment_results-Unnamed_3204
Caption: of the adjusted p-value of each term. See also Figure 8—source data 1 and **Figure 8—source data 2**  Enrichment results of the genes in the consensus module (colored ‘turquoise’)

Genes (9): USP51, PCNT, ATP6AP1, BRCC3, SPRY3, NALF2, TMPRSS6, TRO, AFF2
Column: elife-70779-fig8-data2.xlsx-Raw_enrichment_results-Unnamed_3205
Caption: of the adjusted p-value of each term. See also Figure 8—source data 1 and **Figure 8—source data 2**  Enrichment results of the genes in the consensus module (colored ‘turquoise’)

Genes (9): RAB39B, UBQLN2, GDI1, ZFY, MAGEH1, IDS, DLG3, SSTR3, IL17RA
Column: elife-70779-fig8-data2.xlsx-Raw_enrichment_results-Unnamed_3206
Caption: of the adjusted p-value of each term. See also Figure 8—source data 1 and **Figure 8—source data 2**  Enrichment results of the genes in the consensus module (colored ‘turquoise’)

Genes (8): TMLHE, USP51, TMEM121B, NONO, TMEM185A, SPIN3, ELFN2, UBL4A
Column: elife-70779-fig8-data2.xlsx-Raw_enrichment_results-Unnamed_3207
Caption: of the adjusted p-value of each term. See also Figure 8—source data 1 and **Figure 8—source data 2**  Enrichment results of the genes in the consensus module (colored ‘turquoise’)

Genes (9): SPRY3, HSFX1, NHSL2, DDX3Y, PEX26, G6PD, PDXP, SPIN3, SPIN2B
Column: elife-70779-fig8-data2.xlsx-Raw_enrichment_results-Unnamed_3208
Caption: of the adjusted p-value of each term. See also Figure 8—source data 1 and **Figure 8—source data 2**  Enrichment results of the genes in the consensus module (colored ‘turquoise’)

Genes (9): IKBKG, RTL5, MAMLD1, FAAH2, UTY, SPIN2B, GCAT, TUBA8, ZFY
Column: elife-70779-fig8-data2.xlsx-Raw_enrichment_results-Unnamed_3209
Caption: of the adjusted p-value of each term. See also Figure 8—source data 1 and **Figure 8—source data 2**  Enrichment results of the genes in the consensus module (colored ‘turquoise’)

Genes (8): TMSB4Y, CITED1, FAAH2, GALR3, DKC1, TMEM191B, CD99L2, ZXDB
Column: elife-70779-fig8-data2.xlsx-Raw_enrichment_results-Unnamed_3210
Caption: of the adjusted p-value of each term. See also Figure 8—source data 1 and **Figure 8—source data 2**  Enrichment results of the genes in the consensus module (colored ‘turquoise’)

Genes (9): DGCR6, PRRG3, ARHGEF9, ANKRD54, ZXDB, MPP1, DDX3Y, PABPC1L2B, NLGN4Y
Column: elife-70779-fig8-data2.xlsx-Raw_enrichment_results-Unnamed_3211
Caption: of the adjusted p-value of each term. See also Figure 8—source data 1 and **Figure 8—source data 2**  Enrichment results of the genes in the consensus module (colored ‘turquoise’)

Genes (9): UTY, PABPC1L2A, DGCR2, AMER1, KDM5D, EIF3L, GABRQ, ARHGEF9, BRCC3
Column: elife-70779-fig8-data2.xlsx-Raw_enrichment_results-Unnamed_3212
Caption: of the adjusted p-value of each term. See also Figure 8—source data 1 and **Figure 8—source data 2**  Enrichment results of the genes in the consensus module (colored ‘turquoise’)

Genes (8): ASB12, RAB39B, AMER1, NAP1L2, SLC16A8, CLTCL1, NSDHL, TMSB4Y
Column: elife-70779-fig8-data2.xlsx-Raw_enrichment_results-Unnamed_3213
Caption: of the adjusted p-value of each term. See also Figure 8—source data 1 and **Figure 8—source data 2**  Enrichment results of the genes in the consensus module (colored ‘turquoise’)

Genes (7): KDM5D, SEPTIN5, CHIC1, ZC4H2, BAIAP2L2, TMLHE, PNMA3
Column: elife-70779-fig8-data2.xlsx-Raw_enrichment_results-Unnamed_3214
Caption: of the adjusted p-value of each term. See also Figure 8—source data 1 and **Figure 8—source data 2**  Enrichment results of the genes in the consensus module (colored ‘turquoise’)

Genes (6): SLC16A2, PNMA6A, TMEM184B, ZC3H12B, GNB1L, SPRY3
Column: elife-70779-fig8-data2.xlsx-Raw_enrichment_results-Unnamed_3215
Caption: of the adjusted p-value of each term. See also Figure 8—source data 1 and **Figure 8—source data 2**  Enrichment results of the genes in the consensus module (colored ‘turquoise’)

Genes (6): PNMA6F, AR, KCNJ4, RLIM, RTL10, ZFY
Column: elife-70779-fig8-data2.xlsx-Raw_enrichment_results-Unnamed_3216
Caption: of the adjusted p-value of each term. See also Figure 8—source data 1 and **Figure 8—source data 2**  Enrichment results of the genes in the consensus module (colored ‘turquoise’)

Genes (5): ZFP92, ARVCF, PJA1, NEXMIF, JOSD1
Column: elife-70779-fig8-data2.xlsx-Raw_enrichment_results-Unnamed_3217
Caption: of the adjusted p-value of each term. See also Figure 8—source data 1 and **Figure 8—source data 2**  Enrichment results of the genes in the consensus module (colored ‘turquoise’)

Genes (6): ZDHHC15, NALF2, DDX3Y, TANGO2, ATP2B3, DNAL4
Column: elife-70779-fig8-data2.xlsx-Raw_enrichment_results-Unnamed_3218
Caption: of the adjusted p-value of each term. See also Figure 8—source data 1 and **Figure 8—source data 2**  Enrichment results of the genes in the consensus module (colored ‘turquoise’)

Genes (6): MAGEE1, PNCK, DLG3, NPTXR, CCDC188, UTY
Column: elife-70779-fig8-data2.xlsx-Raw_enrichment_results-Unnamed_3219
Caption: of the adjusted p-value of each term. See also Figure 8—source data 1 and **Figure 8—source data 2**  Enrichment results of the genes in the consensus module (colored ‘turquoise’)

Genes (6): RTN4R, ZMYM3, PDZD4, CBX6, ATRX, TMSB4Y
Column: elife-70779-fig8-data2.xlsx-Raw_enrichment_results-Unnamed_3220
Caption: of the adjusted p-value of each term. See also Figure 8—source data 1 and **Figure 8—source data 2**  Enrichment results of the genes in the consensus module (colored ‘turquoise’)

Genes (6): CBX7, ZNF74, NONO, NLGN4Y, L1CAM, PGK1
Column: elife-70779-fig8-data2.xlsx-Raw_enrichment_results-Unnamed_3221
Caption: of the adjusted p-value of each term. See also Figure 8—source data 1 and **Figure 8—source data 2**  Enrichment results of the genes in the consensus module (colored ‘turquoise’)

Genes (6): SCARF2, NHSL2, KDM5D, RPS6KA6, SYNGR1, DNASE1L1
Column: elife-70779-fig8-data2.xlsx-Raw_enrichment_results-Unnamed_3222
Caption: of the adjusted p-value of each term. See also Figure 8—source data 1 and **Figure 8—source data 2**  Enrichment results of the genes in the consensus module (colored ‘turquoise’)

Genes (5): ATP6AP1, HDX, KLHL22, MGAT3, RTL5
Column: elife-70779-fig8-data2.xlsx-Raw_enrichment_results-Unnamed_3223
Caption: of the adjusted p-value of each term. See also Figure 8—source data 1 and **Figure 8—source data 2**  Enrichment results of the genes in the consensus module (colored ‘turquoise’)

Genes (5): CITED1, GDI1, MIEF1, PI4KA, APOOL
Column: elife-70779-fig8-data2.xlsx-Raw_enrichment_results-Unnamed_3224
Caption: of the adjusted p-value of each term. See also Figure 8—source data 1 and **Figure 8—source data 2**  Enrichment results of the genes in the consensus module (colored ‘turquoise’)

Genes (5): ZNF711, SERPIND1, CACNA1I, UBL4A, PABPC1L2B
Column: elife-70779-fig8-data2.xlsx-Raw_enrichment_results-Unnamed_3225
Caption: of the adjusted p-value of each term. See also Figure 8—source data 1 and **Figure 8—source data 2**  Enrichment results of the genes in the consensus module (colored ‘turquoise’)

Paper: PMC9005191 (part 163 of 167)
